Paper: PMC4724133
Source: Rummagene, which extracts columns of genes from supplementary tables. Genes are given as human symbols even where the study used another organism, and not in the table's order.

Column: 13075_2016_914_MOESM1_ESM.xls-New_Batch_IPs-Unnamed_3
Genes (1263): A1BG A2M A2ML1 AARS1 ABCC1 ABCD3 ABCE1 ABCF1 ABCF2 ACAD9 ACADM ACADVL ACAT1 ACIN1 ACLY ACO1 ACOT9 ACP7 ACSL1 ACSL3 ACTA1 ACTA2 ACTB ACTBL2 ACTC1 ACTG1 ACTG2 ACTN1 ACTN2 ACTN3 ACTN4 ACTR3 ADAR ADGRG1 ADSL AFG3L2 AGAP3 AGO1 AGO2 AGO3 AGO4 AGPS AHCY AHCYL1 AHCYL2 AHNAK AHSG AIFM1 AIMP1 AK2 AKAP8L AKR1B1 AKR1C1 AKR1C2 AKR1C3 AKR1C4 ALB ALDH18A1 ALDH1B1 ALDH2 ALDH3A1 ALDH3A2 ALDH7A1 ALDH9A1 ALDOA ALDOC ALPG ALPI ALPP ALYREF ANP32A ANP32B ANXA1 ANXA11 ANXA2 ANXA3 ANXA5 ANXA6 ANXA7 AP1B1 AP1M1 AP2A1 AP2A2 AP2B1 AP2M1 APEH APEX1 APOA1 APOA2 APOA4 APOB APOC3 APOD APOE APOL1 APRT ARB2A ARF1 ARF3 ARF4 ARG1 ARGLU1 ARHGDIA ARHGEF2 ARPC4 ASCC3 ASPH ASS1 ATAD3A ATAD3B ATAD3C ATIC ATP1A1 ATP1A2 ATP1A3 ATP1A4 ATP2A1 ATP2A2 ATP4A ATP5F1A ATP5F1B ATP5F1C ATP5F1D ATP5PB ATP5PO ATP6V1A ATXN10 ATXN2 ATXN2L AURKA AURKB AURKC AZGP1 B2M BAG2 BASP1 BCAP31 BCLAF1 BORA BPNT1 BRIX1 BSG BST2 BUB3 BZW1 BZW2 C1QA C1QB C1QC C1R C1S C1orf35 C3 C4A C4B C4BPA C9 CACYBP CAD CALD1 CALML5 CALR CALU CAND1 CANX CAP1 CAPG CAPN1 CAPN2 CAPRIN1 CAPZA1 CAPZA2 CAPZB CASP14 CAST CAT CAVIN1 CBR1 CBS CBX3 CCDC124 CCDC47 CCT2 CCT3 CCT4 CCT5 CCT6A CCT6B CCT7 CCT8 CD44 CDC37 CDC5L CDK1 CDKN2AIP CDV3 CENPB CENPH CENPI CETP CFAP20 CFB CFL1 CFL2 CGAS CHCHD3 CHERP CHLSN CKAP4 CKB CKMT1A CLIC1 CLINT1 CLTA CLTC CLTCL1 CLU CNN2 COL5A1 COLGALT1 COPA COPB1 COPB2 COPG1 COPS4 COX4I1 CP CPS1 CPSF1 CPSF2 CPSF3 CPSF6 CPSF7 CPT1A CRABP2 CRCP CRMP1 CRTAP CS CSDE1 CSE1L CSNK1A1 CSTA CSTB CTNNA1 CTNND1 CTPS1 CTSD CTTN CYFIP1 DARS1 DCD DCTN2 DDB1 DDOST DDX1 DDX17 DDX21 DDX23 DDX24 DDX27 DDX28 DDX39A DDX39B DDX3X DDX41 DDX42 DDX47 DDX5 DDX50 DDX6 DES DHCR7 DHX15 DHX16 DHX29 DHX30 DHX36 DHX57 DHX8 DHX9 DLAT DLD DLST DNAJA1 DNAJA3 DNAJC13 DNAJC9 DNM1L DNM2 DPM1 DPYSL2 DPYSL3 DRG1 DSC1 DSC3 DSG1 DSN1 DSP DST DYNC1H1 DYNC1I2 EBNA1BP2 EBP ECH1 ECHS1 ECI1 EDC4 EDF1 EEF1A1 EEF1B2 EEF1D EEF1G EEF2 EFTUD2 EHD4 EIF2A EIF2AK2 EIF2S1 EIF2S2 EIF2S3 EIF3A EIF3B EIF3C EIF3D EIF3E EIF3F EIF3G EIF3H EIF3I EIF3L EIF4A1 EIF4A2 EIF4A3 EIF4B EIF4G1 EIF4H EIF5 EIF5A EIF6 ELAVL1 ELOA ELOB EMD ENO1 ENO3 EPHX1 EPPK1 EPRS1 ERH ERLIN1 ERLIN2 ERMP1 ERP29 ESYT1 ETF1 ETFA ETFB EVPL EWSR1 EXOSC10 EXOSC2 EXOSC4 EXOSC6 EXOSC9 EZR FABP5 FAM120A FARSA FARSB FASN FAU FBXO38 FEN1 FGA FGB FGG FH FIP1L1 FKBP4 FLG FLG2 FLII FLNA FLNB FLNC FMR1 FN1 FSCN1 FUBP1 FUBP3 FUS FXR1 FXR2 G3BP1 G3BP2 G6PD GALNT2 GANAB GAPDH GAPDHS GART GC GDI1 GDI2 GFPT1 GGCT GLS GLUD1 GLUL GNAI1 GNAI2 GNAI3 GNB1 GNB2 GNB4 GNL3 GOT1 GOT2 GP1BA GPD2 GPI GRB2 GRHPR GRPEL1 GRSF1 GRWD1 GSDMA GSN GSPT1 GSPT2 GSR GSS GSTP1 GTF2I GTF3C3 GTPBP4 H1-1 H1-10 H1-2 H1-3 H1-4 H1-5 H1-6 H2AC1 H2AC11 H2AC12 H2AC14 H2AC18 H2AC20 H2AC21 H2AC25 H2AC4 H2AC6 H2AC7 H2AJ H2AX H2AZ1 H2AZ2 H2BC11 H2BC12 H2BC12L H2BC13 H2BC14 H2BC15 H2BC17 H2BC18 H2BC21 H2BC26 H2BC3 H2BC5 H2BC9 H3-3A H3-4 H3-5 H3C1 H3C15 H4C1 HADHA HADHB HARS1 HARS2 HAT1 HBA1 HBB HBD HBE1 HBG1 HBG2 HDAC1 HDAC2 HDGF HDLBP HERC2 HERC5 HFE HINT1 HJURP HK1 HLA-A HLA-B HLA-C HLA-E HMGB1 HMGB2 HMGCS1 HNRNPA1 HNRNPA1L2 HNRNPA2B1 HNRNPA3 HNRNPAB HNRNPC HNRNPCL1 HNRNPD HNRNPDL HNRNPF HNRNPH1 HNRNPH2 HNRNPK HNRNPL HNRNPM HNRNPR HNRNPU HNRNPUL1 HP HP1BP3 HPR HPRT1 HPX HRNR HSD17B10 HSD17B4 HSDL2 HSP90AA1 HSP90AB1 HSP90B1 HSPA1A HSPA1L HSPA2 HSPA4 HSPA4L HSPA5 HSPA6 HSPA8 HSPA9 HSPB1 HSPD1 HSPE1 HSPH1 HYOU1 IARS1 IDE IDH1 IDH3A IDH3B IFI16 IFIT1 IGF2BP1 IGF2BP2 IGF2BP3 IGL IGLL1 IGLL5 IK ILF2 ILF3 IMMT IMPDH1 IMPDH2 IPO5 IPO7 IQGAP1 IQGAP2 IQGAP3 ISG15 ITGA3 ITGAV ITGB1 ITIH1 ITIH2 ITIH4 IVL JUP KANK2 KARS1 KHDRBS1 KHSRP KIF23 KIF2A KIF5A KIF5B KIF5C KIFC1 KPNA2 KPNB1 KTN1 L1CAM LAP3 LARP1 LARP1B LARP4 LARP4B LARS1 LASP1 LBP LCMT2 LCN2 LDHA LDHAL6A LDHB LEMD2 LGALS1 LGALS3 LGALS3BP LGALS7 LIG3 LIMCH1 LMAN1 LMNA LMNB1 LMNB2 LMO7 LONP1 LPA LRPPRC LRRC59 LRRFIP1 LSG1 LSM14A LTF LUC7L LUC7L2 LUC7L3 LYAR LYZ MAGEB2 MAGED2 MAGT1 MAP3K20 MAP4 MAP7 MAPRE1 MARCKS MARK2 MAT2A MAT2B MATR3 MCAM MCM2 MCM3 MCM4 MCM5 MCM6 MCM7 MDH1 MDH2 ME1 MFAP1 MIF MIS12 MITF MOV10 MPRIP MRE11 MRPL11 MRPS15 MRPS22 MRPS23 MRPS35 MRPS7 MRPS9 MRTO4 MSH2 MSH6 MSN MTA2 MTDH MTHFD1 MTHFD1L MTREX MYBBP1A MYG1 MYH10 MYH11 MYH14 MYH9 MYL12A MYL6 MYL6B MYL9 MYO1A MYO1B MYO1C MYO1E MYO1F MYOF NACA NAMPT NANS NAP1L1 NAP1L4 NAPA NARS1 NASP NAT10 NCBP1 NCCRP1 NDC80 NHERF1 NIBAN2 NKRF NLN NME1 NME2 NNT NOL6 NONO NOP2 NOP56 NPEPPS NPM1 NQO1 NR3C1 NSUN2 NUCKS1 NUCLEOLIN NUDC NUDT21 NUFIP2 NUP155 OAS3 OASL OAT OPA1 OXCT1 OXSR1 P3H1 P4HB PA2G4 PABPC1 PABPC1L PABPC1L2A PABPC3 PABPC4 PABPC4L PABPC5 PAICS PALLD PARK7 PARP1 PAXBP1 PC PCBP1 PCBP2 PCBP3 PCMT1 PCNA PCNP PDAP1 PDCD6 PDCD6IP PDHA1 PDHB PDIA3 PDIA4 PDIA6 PDLIM7 PDXK PEBP1 PEG10 PFAS PFDN2 PFKL PFKM PFKP PFN1 PGAM1 PGAM2 PGAM4 PGAM5 PGD PGK1 PGLS PGM1 PGRMC1 PGRMC2 PHB1 PHB2 PHGDH PKLR PKM PKP1 PKP2 PKP3 PLEC PLIN3 PLOD1 PLRG1 PLS1 PLS3 PNN PNP PNPT1 PODXL POF1B POLDIP2 POLDIP3 POLR1A POLR1B POLR1C POLR1D POLR1E POLR1G POLR2A POLR2B POLR2E POLR2H POLR3A POLR3B POLR3C POLR3D POLR3E POLR3F POLR3G POLR3H POLR3K POLRMT POP1 POTEE POTEI PPFIBP1 PPIA PPIB PPIH PPL PPP1CA PPP2R1A PPP2R5D PRDX1 PRDX2 PRDX3 PRDX4 PRDX5 PRDX6 PRKAR2A PRKCSH PRKDC PRMT1 PRMT5 PROS1 PRPF19 PRPF3 PRPF4 PRPF40A PRPF6 PRPF8 PRPH PRRC2A PRRC2C PSAT1 PSIP1 PSMA1 PSMA3 PSMA4 PSMA5 PSMA6 PSMA7 PSMB1 PSMB5 PSMB6 PSMC1 PSMC2 PSMC3 PSMC4 PSMC5 PSMC6 PSMD2 PSMD3 PSMD4 PSME1 PSME2 PTBP1 PTCD3 PTGR1 PUF60 PURA PURB PYCR2 PZP RAB11A RAB11B RAB5C RAB7A RACGAP1 RACK1 RAD23B RAI14 RAN RANBP1 RARS1 RBBP4 RBBP7 RBM10 RBM14 RBM17 RBM25 RBM39 RBM4 RBM4B RBM8A RBMX RBMXL1 RBMXL2 RBPJ RCC1 RCC2 RDH11 RDX RFC1 RFC3 RFC4 RFC5 RNH1 RO60 RPA1 RPA2 RPA3 RPL10 RPL10A RPL11 RPL12 RPL13 RPL13A RPL14 RPL15 RPL17 RPL18 RPL18A RPL19 RPL21 RPL22 RPL23 RPL23A RPL24 RPL26 RPL26L1 RPL27 RPL27A RPL28 RPL29 RPL3 RPL30 RPL31 RPL32 RPL34 RPL35 RPL35A RPL36 RPL37A RPL38 RPL4 RPL5 RPL6 RPL7 RPL7A RPL8 RPL9 RPLP0 RPLP2 RPN1 RPN2 RPS10 RPS11 RPS12 RPS13 RPS14 RPS15 RPS15A RPS16 RPS17 RPS18 RPS19 RPS2 RPS20 RPS21 RPS23 RPS24 RPS25 RPS26 RPS27 RPS27A RPS28 RPS29 RPS3 RPS3A RPS4X RPS4Y1 RPS4Y2 RPS5 RPS6 RPS7 RPS8 RPS9 RPSA RRBP1 RRM1 RRP12 RTCB RTN4 RTRAF RUVBL1 RUVBL2 S100A10 S100A11 S100A4 S100A6 S100A7 S100A7A S100A8 S100A9 SACK1H SAFB SARNP SART3 SBDS SBSN SDHA SEC16A SEC22B SEC23A SEC24C SEC31A SEC61B SEMA3C SEPTIN9 SERBP1 SERPINA1 SERPINA3 SERPINB12 SERPINB3 SERPINB4 SERPINB5 SERPINB6 SERPINC1 SERPIND1 SERPINH1 SET SF3A1 SF3A3 SF3B1 SF3B2 SF3B3 SFN SFPQ SFXN1 SFXN3 SHMT2 SLC25A1 SLC25A11 SLC25A12 SLC25A13 SLC25A3 SLC25A31 SLC25A4 SLC25A5 SLC25A6 SLC2A1 SLC3A2 SLC7A5 SLIRP SMC2 SMC4 SND1 SNRNP200 SNRNP70 SNRPA SNRPA1 SNRPB SNRPB2 SNRPD2 SNRPN SNW1 SNX1 SOD1 SOD2 SORD SPATS2 SPATS2L SPOUT1 SPTAN1 SPTBN1 SQOR SQSTM1 SRM SRP14 SRP68 SRP72 SRPK1 SRPK2 SRRM1 SRRT SRSF1 SRSF2 SRSF3 SRSF6 SRSF7 SRSF9 SSB SSBP1 SSR1 SSR4 SSRP1 ST13 STAT1 STAU1 STAU2 STIP1 STK26 STMN1 STOM STRAP STRBP STT3B SUB1 SUCLG2 SUN2 SUPT16H SVIL SYNCRIP TADA2B TAF15 TAGLN2 TALDO1 TARDBP TARS1 TBCA TCP1 TDG TDRD3 TECR TF TFAM TFAP2A TFE3 TFEB TFIP11 TFRC TGM1 TGM2 TGM3 THRAP3 TIMM50 TKT TMPO TMSB10 TMX1 TNRC6A TNRC6B TOMM34 TOMM70 TOP1 TOP1MT TOP2A TOP2B TOP3B TOX4 TPD52 TPD52L2 TPI1 TPM1 TPM2 TPM3 TPM4 TPT1 TPX2 TRA2A TRA2B TRAP1 TREX2 TRIM21 TRIM27 TRIM28 TRIM29 TRIP13 TSLIG3A TSR1 TTR TUBA1A TUBA3C TUBA3E TUBA4A TUBA8 TUBAL3 TUBB TUBB1 TUBB2A TUBB3 TUBB4A TUBB4B TUBB6 TUBB8 TUBG1 TUFM TWNK TXNDC5 TXNRD1 TYMP TYMS U2AF1 U2AF2 U2SURP UBA1 UBAP2L UBC UBE2V1 UBQLN1 UBTF UCHL3 UCK2 UGDH UPF1 UPF3B UQCRC2 URI1 USP10 USP14 VARS1 VASP VAT1 VCL VCP VDAC1 VDAC2 VIM VPS35 VTN VWF WARS1 WDR1 WDR5 WDR82 XRCC1 XRCC5 XRCC6 XRN2 YARS1 YBX1 YBX3 YME1L1 YTHDC2 YTHDF1 YTHDF2 YTHDF3 YWHAB YWHAE YWHAG YWHAH YWHAQ YWHAZ ZC3H7A ZC3HAV1 ZFR ZYX

Column: 13075_2016_914_MOESM2_ESM.xlsx-Sheet1-283_proteins_detected_in_all_four_groups
Genes (275): A2M ABCF2 ACTN4 AK2 ALB ALDOA ALYREF ANXA2 ANXA5 APOA1 APOB APOE ARF4 ATAD3A ATP5F1A ATP5F1B ATP5PO ATXN2L BASP1 BCLAF1 BSG C1QB C1QC C1R C1S C3 CAD CALR CANX CAPRIN1 CAPZA1 CCT2 CCT3 CCT4 CCT5 CCT6A CCT8 CDC5L CFL1 CLIC1 CLTC CLU CPS1 DCD DDOST DDX1 DDX17 DDX21 DDX3X DDX5 DHX15 DHX30 DHX9 DNAJA1 DSP EEF1A1 EEF1D EEF1G EEF2 EFTUD2 EIF2S1 EIF2S3 EIF3B EIF3C EIF3F EIF4A1 EIF5A ELAVL1 ENO1 EPRS1 EWSR1 EZR FAM120A FASN FLNA FMR1 FUS FXR1 FXR2 G3BP1 G3BP2 GANAB GAPDH GPI GTF2I HNRNPA1 HNRNPA2B1 HNRNPC HNRNPF HNRNPH1 HNRNPK HNRNPM HNRNPU HSP90AA1 HSP90AB1 HSP90B1 HSPA1A HSPA5 HSPA8 HSPA9 HSPB1 HSPD1 IGF2BP1 IGF2BP3 IGL IGLL5 ILF3 IMPDH2 IQGAP1 KPNB1 LARP1 LDHA LDHB LMNA LUC7L2 MATR3 MCM7 MDH2 MOV10 MSN MTHFD1 MYH10 MYH9 MYL12A MYL6 NACA NONO NPM1 NSUN2 NUCLEOLIN NUFIP2 P4HB PABPC1 PABPC4 PARP1 PCBP2 PDIA3 PDIA6 PFKP PGD PGK1 PHGDH PKM PLEC POTEE POTEI PPIA PPIB PRDX1 PRDX3 PRDX4 PRDX6 PRKCSH PRKDC PRPF19 PRPF8 PSMB6 PUF60 PURA RACGAP1 RACK1 RAN RARS1 RBM14 RDX RPA1 RPL10 RPL10A RPL11 RPL12 RPL13 RPL13A RPL14 RPL17 RPL18 RPL18A RPL19 RPL21 RPL22 RPL23 RPL23A RPL24 RPL26 RPL27 RPL27A RPL28 RPL29 RPL3 RPL30 RPL31 RPL34 RPL35 RPL35A RPL4 RPL5 RPL6 RPL7 RPL7A RPL8 RPL9 RPLP0 RPLP2 RPN1 RPS10 RPS11 RPS13 RPS14 RPS15 RPS15A RPS16 RPS17 RPS18 RPS19 RPS2 RPS20 RPS23 RPS25 RPS3 RPS3A RPS4X RPS5 RPS6 RPS7 RPS8 RPS9 RPSA RTCB RTRAF RUVBL1 RUVBL2 SERPINA1 SERPINH1 SF3B3 SFPQ SHMT2 SLC3A2 SND1 SNRNP200 SNRPD2 SPTAN1 SRP14 SSBP1 SYNCRIP TAGLN2 TARS1 TCP1 TF THRAP3 TKT TPI1 TPM3 TRIM21 TUBA1A TUBA4A TUBB TUBB2A TUBB4B TUBB6 TUFM UBA1 UBC UPF1 VCL VCP VDAC1 VIM XRCC5 XRCC6 XRN2 YBX1 YWHAB YWHAE YWHAG YWHAZ ZC3HAV1

Column: 13075_2016_914_MOESM2_ESM.xlsx-Sheet1-87_proteins_detected_in_all_SSc_groups_but_absent_in_controls
Genes (86): ABCF1 ACAT1 ACTN1 ADAR AHCY APOA4 APOC3 APRT ASS1 BORA BUB3 BZW1 CAPG CCT7 CKB CTTN DDB1 EIF3A EIF3E EIF3I EIF4B EIF5 ETFB FAU FKBP4 FSCN1 FUBP1 GDI2 GNL3 GOT2 GRSF1 GRWD1 GSS HDGF HSPA4 HSPE1 HYOU1 IDH1 ITGB1 ITIH4 KARS1 KHSRP KIF5B KPNA2 LARP4 LARP4B MAT2A MDH1 NAP1L4 NME1 NUDC PA2G4 PAICS PARK7 PCBP1 PCMT1 PCNA PDIA4 PEBP1 PGAM1 PLIN3 PPP2R1A PRDX2 PSAT1 PSMA1 PSMA3 PSMA4 PSMA5 PTBP1 RBMX RCC1 RFC4 RPA2 RPS12 SET SF3B2 SNRPA SSB STIP1 TGM2 TRAP1 TRIM28 UBAP2L USP10 WARS1 YBX3

Column: 13075_2016_914_MOESM2_ESM.xlsx-Sheet1-137_Proteins_differentially_detected_in_SSc
Genes (136): A2M ABCF2 ACLY ACTN1 AHCY ALYREF ANXA5 APOA1 APOA4 APOC3 APOE ASS1 ATP5PO BASP1 BSG BZW1 CALR CAPRIN1 CCT2 CCT3 CCT5 CCT7 CKB CLU DCD DDB1 DDOST DDX1 DNAJC9 EEF1G EIF3A EIF3C EIF3E EIF3F EIF3I EIF4A1 EIF4B ELAVL1 EPRS1 FAM120A FASN FKBP4 FSCN1 FUBP1 FXR1 FXR2 G3BP1 G3BP2 GANAB GDI2 GNL3 GPI GRSF1 GRWD1 HDGF HNRNPA1 HSPA4 HSPE1 IDH1 IMPDH2 ITGB1 KARS1 KHSRP KPNA2 LARP1 LDHB MAT2A MOV10 NACA NAP1L4 NME1 NUDC PA2G4 PABPC4 PAICS PARK7 PARP1 PCBP1 PCMT1 PDIA3 PDIA4 PDIA6 PEBP1 PFKP PGD POTEI PRDX2 PRDX3 PRDX6 PRKCSH PSMA1 PSMA3 PSMA4 PSMA5 PTBP1 RAN RBMX RDX RPA2 RPL11 RPL24 RPL27A RPL29 RPL34 RPL35A RPL5 RPL6 RPLP2 RPS12 RPS15A RPS25 RPS27 RPS5 RPS7 RTCB RUVBL1 RUVBL2 SERPINH1 SET SF3B2 SND1 SNRPA SSB SSBP1 SYNCRIP TARS1 TGM2 TPM3 UBAP2L UPF1 USP10 VCL WARS1 YBX3 YWHAE YWHAG

Column: 13075_2016_Article_914.nxml--Associated_proteins
Caption: RNAP3 group, with no RNAP3 peptides detected in any of the other samples (Table **2**)  SSc-associated autoantibodies observed in this studyRNAP3 (n = 4)POLR3ATOP1CENPB, CENPHTUBB, VCL, LMNA, RPLP0ENO1, G6PD, HSPA1A, HSPA1B, VIMH1FX, HIST1H1B, HIST1H4ANPM1XRCC5, XRCC6AGO2DLD, PDHBEXOSC1-10HNRNPA1-3, HNRNPLSNRNPA, SPRNP70SNRNP200TRIM21RUVBL1, RUVBL2ANXA5SS-A, SS-BPRDX1UBTFPOP1AARSIARSGARSHARSTARSYARSFARSA, FARSBU3RNPSNRNP35PDGFRMMP familyPLATIFI16FBN1AGTR2, EDN1ATF2
Genes (21): AARS1 AGO2 ANXA5 ATF2 FBN1 HARS1 IARS1 IFI16 NPM1 PDGFRB PLAT POLR3A POP1 PRDX1 SNRNP200 SNRNP35 TARS1 TOP1 TRIM21 UBTF YARS1
